Gene lists read by software from the paper's tables and supplementary files (Rummagene). Names were converted to human gene symbols, whatever the organism studied; row order is not kept.

Genes (8): FUT4, CD7, CD14, TMEM131, CD8A, CD2, MME, CD9
Column: nanomaterials-15-00291.nxml-Table_1-Unnamed_0; nanomaterials-15-00291.nxml-Table_3-Samples

Paper: PMC11857886
